Source: Rummagene, which extracts columns of genes from supplementary tables. Genes are given as human symbols even where the study used another organism, and not in the table's order.

Genes (5): GAPDH, GPRASP1, KRT6A, SPINK1, TIMP1
Column: 12935_2026_4417_MOESM3_ESM.docx-0-Target_gene

Paper: PMC13656626
